Paper: PMC9565228 (part 1 of 2)
Source: Rummagene, which extracts columns of genes from supplementary tables. Genes are given as human symbols even where the study used another organism, and not in the table's order.

Column: pnas.2208255119.sd03.xlsx-1_upInRAS-ENSG00000000419
Genes (1067): AATF, ABCA8, ABCC9, ABHD10, ABHD16B, ABHD2, ACD, ACOT7, ACOT8, ACP3, ACTN2, ACVR1, ACYP1, ADAM23, ADAM28, ADAM8, ADAMTS16, ADAMTSL1, ADARB1, ADGRA3, ADGRE5, ADGRG1, ADGRL4, ADGRV1, ADIRF, ADM2, ADO, ADTRP, AFG2B, AIRIM, AKAP12, AKR1C1, AKR1C2, ALDH1A1, ALKBH8, ALOX5AP, AMN1, ANAPC11, ANKH, ANKRD22, ANKRD44, ANTXR2, ANXA10, AP3M2, APCDD1L, APIP, APLN, APOL1, AREG, ARF6, ARFRP1, ARHGAP15, ARHGAP18, ARHGAP19, ARHGAP22, ARID3B, ARL3, ARMCX2, ARPC1B, ARPC5L, ARSB, ASAH2B, ASB1, ASNS, ATF4, ATG16L1, ATP1A3, ATP2B1, ATP6V0B, ATP6V0D2, AUNIP, AURKB, B3GALT5, B3GAT3, B3GNT9, B4GALT6, BAHCC1, BBIP1, BCAP29, BCL2A1, BCL2L2, BEST1, BIRC2, BLM, BLOC1S3, BMAL2, BMP2, BORA, BTG1, BTNL8, BUB3, C10orf88, C12orf56, C17orf67, C18orf54, C2CD2L, C3orf80, C5, C5orf34, C7orf57, C9orf40, C9orf72, CA2, CAB39L, CACNG8, CADPS, CADPS2, CALB2, CAMK1G, CAMK2G, CAMK2N1, CAMK2N2, CAMK4, CAMTA2, CAPN11, CAPN15, CAPRIN2, CARD19, CASP4, CBFB, CC2D2B, CCDC141, CCDC15, CCDC163, CCDC175, CCDC66, CCDC71L, CCDC74A, CCDC74B, CCDC77, CCDC88A, CCL20, CCNA1, CCND1, CCNJ, CCNO, CCPG1, CCR1, CCSER1, CD163L1, CD22, CD300C, CD44, CD58, CD59, CD68, CD74, CDC14A, CDCA4, CDCA5, CDCP1, CDH20, CDK17, CDK4, CDKN2D, CDT1, CDYL2, CEBPB, CEBPG, CENPH, CENPQ, CEP120, CEP170, CEP83, CEP85, CERK, CERS2, CETN3, CFAP298, CFAP36, CFAP45, CHAC1, CHCHD10, CHKA, CHN1, CHODL, CHRNA9, CHST1, CHST11, CHST2, CHST6, CHST7, CHTF18, CIBAR1, CIITA, CITED4, CKAP4, CKS1B, CLEC2B, CLEC5A, CLGN, CLMB, CLMP, CMC2, CMKLR1, CMSS1, CMTM1, CNIH3, COA1, COL13A1, COL17A1, COL22A1, COL6A3, CORO2B, CPAP, CPE, CPEB1, CRCP, CREG2, CRLF3, CRYBG1, CRYL1, CSF1R, CSF2, CSMD2, CST3, CSTA, CTH, CTSL, CTSS, CXCL2, CXCL3, CXCL5, CXCL8, CXCR4, CYP19A1, CYP27C1, CYP2C9, DAW1, DCAF15, DCHS1, DCLRE1B, DDIT3, DDX11, DGAT2, DGKE, DGKG, DHRS2, DHRS9, DHX35, DMBT1, DNA2, DNAJC9, DNER, DNMBP, DNTTIP1, DOCK3, DOCK4, DOLPP1, DPH3, DPY19L1, DSCAM, DSCC1, DSN1, DTL, DUS4L, DUSP12, DUSP4, DUSP5, DUSP6, DVL1, E2F1, E2F4, E2F7, EDEM3, EEF1E1, EFHD2, EFL1, EGR2, EGR3, EHD4, EHF, EIF1, EIF1B, EIF2S2, EIF3CL, EIF5A2, ELFN2, ELK1, ELK3, ELMOD1, ELOVL4, EMC7, EME1, EML2, EML6, ENTPD1, EPAS1, EPOR, ERCC1, ERFE, ERGIC3, ERLEC1, ERLIN1, ERN1, ERRFI1, ESM1, ETV1, ETV4, ETV5, EVA1C, EVI2A, EVI2B, EXOSC1, EYS, FABP4, FABP5, FADS1, FAH, FAM120C, FAM131A, FAM156B, FAM167A, FAM174C, FAM20A, FAM20C, FAM24B, FAM3C, FAM81A, FAM89A, FANCA, FANCE, FBXL15, FBXO17, FBXO27, FBXO28, FBXO30, FBXO43, FBXO45, FBXO48, FCRLB, FER1L6, FGF13, FGFBP3, FHDC1, FHOD3, FICD, FMNL2, FOSB, FOSL1, FOXD1, FOXN2, FRAT1, FRAT2, FREM2, FRMD3, FXYD5, FZD8, G0S2, GABRA2, GALNT16, GALNT6, GATM, GBA2, GBP5, GCNT1, GDF15, GFPT2, GJB2, GK, GLUD1, GNE, GNG11, GNG2, GOLIM4, GPAM, GPANK1, GPAT3, GPATCH2, GPN3, GPR161, GPR19, GPR3, GPR39, GPR68, GPR78, GPRIN3, GRAMD1C, GRB14, GREM1, GRIA3, GRK5, GSAP, GSTO1, GSTO2, GTPBP3, GUCY1B1, GYPC, GZF1, HASPIN, HAUS3, HCLS1, HECTD2, HECW1, HECW2, HERC5, HES6, HEY1, HGD, HIVEP3, HKDC1, HLA-DPA1, HLA-DQB1, HLA-DRA, HLA-DRB1, HM13, HMGA1, HMGA2, HMOX1, HMX3, HPCAL1, HRAS, HRH1, HROB, HS3ST1, HSD11B1, HSPA13, HSPBAP1, HTR7, HTRA1, ID1, IER2, IFI27L1, IFI44, IFI44L, IFRD1, IGF2BP3, IGFN1, IGSF10, IL13RA1, IL13RA2, IL1A, IL1B, IL31RA, IL33, IL4R, ING1, INHBA, INHBE, INSC, INSYN2A, IQCC, IRF2BPL, ITGA2, ITGA5, ITGA6, ITGAX, ITGB3, ITPKA, ITPR1, ITPRIP, JAG1, JAK2, KCNG1, KCNK1, KCNK12, KCNK3, KCNK5, KCNN4, KCNS3, KCTD12, KIAA1549L, KIF21B, KIF5C, KIFBP, KLC2, KLF17, KLF2, KLF4, KLHL42, KNTC1, KRT15, KYNU, LAMA1, LAMB3, LAPTM5, LCE1F, LCE3D, LDLRAP1, LEF1, LENG1, LFNG, LIFR, LIG3, LIMK1, LIN52, LIN7B, LIN9, LMO1, LMO4, LOC102724428, LOC122513141, LONRF3, LPCAT4, LPXN, LRP4, LRP8, LRRC20, LRRC34, LRRC4, LRRC8C, LRRCC1, LRRK1, LRWD1, LSM14B, LURAP1L, LYAR, MAB21L1, MAD2L2, MAFF, MAFG, MAGOHB, MAML3, MAMLD1, MANF, MAP3K10, MAP3K5, MAP4K4, MAST4, MCFD2, MCL1, MCM8, MCOLN2, MCTP1, MDGA2, MDK, MED30, MESP1, MESP2, METTL4, METTL9, MEX3C, MFHAS1, MFSD2A, MFSD2B, MGAT4A, MICA, MID1IP1, MILR1, MINPP1, MIS18A, MKKS, MLKL, MLPH, MLX, MMD, MMP1, MMP10, MMP14, MMP16, MMP3, MMRN2, MMS22L, MND1, MOCS3, MORN4, MPP7, MREG, MRGBP, MRGPRX4, MRPL17, MRPL36, MRPL41, MRPL52, MRPS16, MSANTD2, MT1A, MT1X, MTAP, MTBP, MTERF3, MTG2, MTHFD2, MTHFD2L, MTSS1, MYB, MYCL, MYCT1, MYDGF, MYEOV, MYH15, MYLIP, MYRIP, NAAA, NAB2, NAMPT, NAT9, NAV3, NBPF15, NBPF20, NCAPD3, NDOR1, NDP, NDUFAF4, NECAB2, NECTIN1, NEIL3, NEMP1, NES, NETO1, NFYA, NGEF, NIBAN2, NID2, NIF3L1, NKAIN2, NKX3-1, NLK, NLRP3, NMNAT2, NPAS2, NPC1, NPL, NR1D1, NR4A3, NRBF2, NRG2, NRGN, NRIP3, NRP1, NRP2, NRROS, NSMCE4A, NT5E, NTHL1, NTM, NTRK3, NUCB2, NUDC, NUDT11, NUDT4B, NUMB, NUP54, NUP62CL, NXT1, OAF, OAS2, OASL, ODC1, OGG1, OLAH, ORC6, OSBPL6, OSGIN2, OTUD3, OXNAD1, P2RY1, PAGE5, PAPPA, PAPPA2, PAQR5, PARM1, PARP2, PASK, PCDH15, PCDH9, PCDHGC3, PCDHGC5, PCGF1, PCGF5, PCGF6, PDE2A, PDE4B, PDE4D, PDE7A, PDGFA, PDP2, PDZD8, PEX5L, PFDN2, PGP, PGR, PHF1, PHF5A, PHF7, PHGDH, PHLDA1, PHLDA2, PI3, PID1, PIERCE2, PIGU, PIP4P1, PIP4P2, PITPNC1, PLAG1, PLAU, PLAUR, PLCB1, PLCXD3, PLEK2, PLEKHA3, PLGRKT, PLPP5, PLSCR1, PLXNA2, PLXNA4, PMAIP1, PNLIPRP3, PNP, POC1A, POC1B, POC5, PODXL, POLD3, POLR1G, POLR3A, POLR3G, POLR3K, POPDC3, PORCN, POU2F2, PPAT, PPFIBP1, PPM1K, PPM1L, PPP1R35, PPP1R3F, PPP2R2C, PPP3CB, PPRC1, PRDM8, PRELID3B, PREX1, PRIMPOL, PRKAR2B, PRRT4, PRSS3, PRXL2A, PSAT1, PSD, PSMA7, PSMC3IP, PTHLH, PTK2, PTK2B, PTPDC1, PTPN12, PTPN22, PTPRE, PTPRN2, PTX3, PWWP2B, PXK, PXN, PYCR2, PYGB, RAB22A, RAB28, RAB39B, RAB5IF, RAD1, RAD54L, RADX, RAET1E, RAET1G, RAP2B, RAPGEF5, RARG, RASA1, RASA2, RASA3, RASSF8, RBM15, RECQL4, REPS1, RESF1, RFFL, RFK, RFT1, RFWD3, RGCC, RGS17, RGS2, RGS20, RHBDF1, RHEBL1, RIC8B, RIPK2, RNF125, RNF128, RNF152, RNF19B, RORB, RPGR, RPL39L, RPRD1B, RPS21, RPS6KA2, RPS6KA5, RRM2, RRP9, RRS1, RTN1, RTTN, RUMY1, RUMY4, RUNX2, SACK1G, SAMD11, SAXO6, SCG2, SCG5, SCLY, SCN5A, SDC1, SDCCAG8, SDF2L1, SEL1L3, SEMA3A, SEMA3F, SEMA4B, SEMA6B, SEMA6D, SEPTIN11, SERPINA1, SERPINA5, SERPINA9, SERPINB2, SERPIND1, SERPINE2, SERTAD1, SESN2, SFR1, SFRP1, SH2B3, SH3PXD2A, SHC3, SHC4, SHLD2, SHMT2, SIGLEC15, SIK1, SIRPB1, SIRPD, SIRT1, SIX4, SKA1, SLC16A6, SLC16A7, SLC20A1, SLC22A3, SLC22A4, SLC25A25, SLC25A28, SLC25A35, SLC26A4, SLC35F2, SLC35G2, SLC37A2, SLC38A6, SLC45A3, SLC52A2, SLC6A15, SLC6A9, SLC8A1, SLC9A7, SLCO1B3, SLCO4A1, SLF1, SLF2, SLFN5, SMAD7, SMAGP, SMCO4, SMG9, SMIM11, SMIM14, SMIM29, SMIM3, SMNDC1, SMOX, SMPDL3A, SMTN, SNAI1, SNAP25, SNCA, SNCG, SNED1, SNORC, SNPH, SNTB1, SNX16, SNX21, SOBP, SOCS3, SPATS2, SPHK1, SPINK1, SPOPL, SPP1, SPRED2, SPRED3, SPRY2, SPRY4, SPSB2, SRGAP1, SRGN, SRPX, SSX1, ST3GAL1, ST6GALNAC3, ST8SIA1, ST8SIA4, ST8SIA5, STAMBPL1, STARD8, STC1, STEAP1, STEAP1B, STEAP2, STK17A, STK32A, STK39, STK4, STMN3, STN1, STRA6, STX16, STX1A, SUV39H1, SVIP, SYNDIG1, SYP, TACC2, TAF1A, TAF4, TAF5, TAGLN3, TAOK3, TBC1D31, TBX3, TBXAS1, TCF7, TCFL5, TCHP, TCIM, TECTB, TEDC1, TEDC2, TENT5A, TENT5C, TERF2IP, TERT, TEX30, TFAP4, TFB1M, TFPI2, TGFBR2, TGIF1, TGM2, THAP10, THAP11, THAP7, THBD, THRB, TIE1, TIGD4, TIMM23B, TIMP1, TIMP4, TLE3, TMC7, TMCC3, TMEM120A, TMEM156, TMEM158, TMEM170A, TMEM200A, TMEM200B, TMEM209, TMEM267, TMEM38B, TMEM71, TMEM74, TMEM9, TMOD2, TMX4, TNC, TNFAIP6, TNFSF15, TNFSF8, TONSL, TOP1, TOP3A, TOR3A, TOR4A, TOX2, TPBG, TPD52L2, TPST1, TREM1, TRIB1, TRIB3, TRIM38, TRIM8, TRPC3, TRPS1, TRPV2, TSC22D1, TSGA10IP, TSPAN13, TSPAN4, TSPYL2, TTC13, TTI1, TUBE1, TUBG1, TUBGCP2, TUBGCP3, TUT7, TWIST1, TWIST2, TXNDC12, TYSND1, UBALD2, UBE2C, UBE2M, UBE2T, UCN2, UGGT2, UHRF2, UNC13A, UPP1, UQCRC1, USF2, USP12, UXS1, VAT1L, VAV3, VEGFC, VEPH1, VGF, VPS26A, VRK1, WDFY2, WDR53, WDR62, WDSUB1, WHRN, WIPI1, WRN, XPOT, XRCC2, XRCC3, YRDC, ZBTB14, ZCCHC24, ZCCHC4, ZDHHC14, ZDHHC23, ZDHHC6, ZEB1, ZFAND1, ZFAND4, ZFP69B, ZFYVE28, ZIC2, ZMAT4, ZMYND19, ZNF185, ZNF385D, ZNF511, ZNF519, ZNF697, ZNF792, ZNF804A

Column: pnas.2208255119.sd03.xlsx-2_upInMek-ENSG00000001617
Genes (296): ACAP1, ADAM23, ADAM8, ADAMTSL1, ADGRL4, ADGRV1, ADM2, ADRB2, AFAP1L2, AIG1, ALDH1A1, ANKH, ANKRD36C, ANKRD44, APOL6, ARHGAP22, ARL4C, ARL6IP6, ARPIN, ASNS, B3GALT5, B4GALT6, BCL2, BCL2A1, BCL2L11, BEST1, BMP2, BRME1, BRSK2, BTNL8, C18orf54, C1QL4, C21orf58, C5, CADPS2, CALB2, CAMK1G, CAMK4, CAPRIN2, CATSPER1, CCNA1, CDK4, CDK5R1, CDKN2D, CDT1, CEBPA, CEBPG, CEP120, CEP78, CETN3, CHRNA7, CLGN, CLMP, CNIH3, CNTNAP3B, COCH, COL13A1, COL8A2, CPE, CPEB1, CTH, CXCR4, CYP27A1, CYP27C1, DDX11, DGKE, DMBT1, DPYSL3, DUSP6, EDIL3, EGR3, ERLIN1, ESM1, ETV4, ETV5, EVA1C, EVI2A, FAM120C, FAM20C, FAXC, FBXO48, FHOD3, FRAT2, FREM2, FZD8, G0S2, GATM, GFPT2, GJB2, GNB1L, GNG4, GPAT3, GPR137C, GPR161, GPR19, GRAMD1C, GUCY1B1, H2AJ, HAUS4, HES6, HEY1, HMGA2, HNMT, HS3ST1, HSD11B1, HTR7, IFI44L, IGF2BP3, IL1B, IL1RAPL1, IL33, INHBE, ITPKA, ITPR1, JAG1, KCNG1, KCNK12, KCNK3, KCNK5, KCNS3, KHK, KIAA1549L, KIF21B, KIF5C, KLF2, KLF4, KLHL42, LEF1, LOC102724560, LPGAT1, LRRCC1, M1AP, MAB21L1, MAFG, MAML3, MAP3K5, MBOAT1, MECOM, MED30, MID1IP1, MKX, MMP1, MMP10, MOCOS, NAV3, NEMP1, NES, NGEF, NID2, NOTCH4, NRG2, NRP1, NT5E, NUDT4B, NXPH2, OSBPL6, PADI3, PAPPA, PAPPA2, PCDHGC5, PCK2, PDE2A, PDE4D, PDLIM3, PHETA2, PHGDH, PHLDA1, PID1, PIM1, PITPNC1, PLAU, PLSCR1, PLXNA4, PPM1E, PPM1L, PPM1N, PPP1R35, PPP1R3F, PREX1, PRICKLE1, PRKAR2B, PROCA1, PRR18, PRRT4, PRSS33, PSAT1, PTCH1, PTPN22, PYGB, QPCT, RAB39B, RAC3, RASA1, RASSF3, RBP1, RCCD1, RECQL4, RGCC, RGS17, RHEBL1, RIPPLY3, RNF152, RNF157, RPL39L, RPS4Y1, RPS6KA2, RPS6KA5, RTL5, S100A16, SAMD11, SCN5A, SEC14L6, SEL1L3, SEMA3A, SEMA6B, SERPINA5, SERPINE2, SERPINF1, SH2B3, SHC4, SHMT2, SIGLEC15, SIVA1, SIX2, SIX4, SLC1A4, SLC1A5, SLC20A1, SLC27A5, SLC43A1, SLC6A9, SLC8A1, SLCO4A1, SMARCE1, SMCO4, SNAP25, SNED1, SNORC, SNTB1, SP5, SPRY2, SPRY4, SRPX, ST6GALNAC2, ST6GALNAC3, ST8SIA4, ST8SIA5, STAMBPL1, STC1, STEAP1B, STK32A, STX1A, SYNDIG1, SYNM, TACC2, TCF19, TCIM, TENT5C, TERT, TFAP4, TGM2, THAP11, THBD, TIMP1, TMC7, TMCC3, TMEM156, TMEM158, TMEM163, TMEM200B, TMEM267, TMEM45B, TMEM71, TMX4, TNFAIP6, TNFSF8, TOX2, TP73, TREM1, TRIB3, TYSND1, UBALD2, UBE2M, UHRF2, UPP1, VAT1L, VEPH1, WDFY2, XRCC3, YEATS2, ZDHHC14, ZFY, ZFYVE28, ZMYND19, ZNF215, ZNF385B

Column: pnas.2208255119.sd03.xlsx-3_upInAkt-ENSG00000002746
Genes (620): ABCA7, ABCC9, ABI3BP, ACAP1, ACOT13, ACSL3, ACTC1, ACVR1, ADAM12, ADAMTS14, ADAMTS2, ADD2, ADGRG1, ADM2, AFF2, AFF3, AHCYL1, AKR1B10, AKR1C1, AKR1C3, AKT1, AKTIP, ALDH1A1, ALDH1L2, ALDH2, ALOX5, ALOX5AP, ANGPTL2, ANKEF1, ANKRD30B, ANKRD52, ANO5, ANO8, ANXA8L1, APOL6, ARHGEF37, ARHGEF6, ARL3, ARRDC3, ARTN, ASNS, ASPH, ATAD2B, ATP10B, ATP1A2, ATP23, ATP2C1, ATP7A, ATXN1, AUTS2, AZGP1, B4GALNT1, BEND6, BLMH, BLVRB, BMF, BMP3, BPGM, BRINP1, BTN3A1, BTN3A2, BTN3A3, C4orf33, C4orf54, C7orf57, CA12, CACNB4, CALCRL, CALU, CARS1, CASP10, CASP7, CCDC110, CCDC167, CCDC180, CCDC30, CCDC34, CCDC74A, CCDC88A, CCN5, CCNA1, CCPG1, CCSAP, CD109, CD24, CD276, CD33, CDC25B, CDH18, CDH23, CDH6, CDK15, CDK19, CDK4, CDKL2, CDKN1A, CDKN2C, CDKN2D, CDON, CDR2, CDS1, CEBPG, CEMIP, CEP85, CFAP20DC, CFAP210, CFAP221, CFAP36, CFI, CHAC1, CHI3L2, CHN1, CHRFAM7A, CHRNA3, CHRNA7, CHST1, CKAP4, CKMT2, CLEC19A, CMKLR1, CMKLR2, COL11A1, COL26A1, COL4A5, COL5A1, COL5A2, COL6A3, COL9A2, COLEC12, COLGALT2, CPEB1, CRABP2, CREB3L1, CREB3L2, CREG1, CREG2, CSPG4, CTH, CXCL12, CXXC5, CYP1B1, DAND5, DBP, DCLK2, DDIT3, DDIT4, DERL1, DGCR6, DIP2C, DIPK1A, DIXDC1, DMBT1, DMPK, DNAH10, DNAH6, DNAL1, DOLPP1, DRC10, DSC1, DSTN, DTWD2, DYNLT3, ECM1, ECM2, EDN2, EEIG1, EGF, EGLN3, ELFN2, ELL2, ELOVL4, EML1, ENG, EPAS1, EPHA5, EPHX1, ERICH2, ERMP1, ESYT2, ESYT3, ETS2, EVI5L, EYA4, FAAH, FAM107B, FAM114A1, FAM13C, FAM167A, FAM76A, FASTK, FDCSP, FIBCD1, FITM2, FKBP14, FOXO1, FRRS1, FRZB, FSHR, FTH1, FTO, GAB1, GAL3ST1, GALNT1, GALNT5, GAS1, GBP4, GCLM, GCNT1, GCNT3, GEMIN2, GJA1, GK, GLI1, GLIS1, GNAZ, GOLGA6L9, GPAM, GPATCH2, GPC1, GPC4, GPC6, GPCPD1, GPD1, GPR157, GPR162, GPR19, GPR68, GPX8, GREM1, GRHL1, GRIK2, GRIK4, GSTA1, GSTA2, GUCY1A2, GUCY1B1, GXYLT2, HACD2, HDIP1, HEATR5A, HEY1, HFE, HGD, HINT3, HIPK2, HLA-DRB1, HLA-F, HMOX1, HOMER2, HPCAL1, HPS3, HR, HRH1, HS2ST1, HSPA2, HTR7, HYAL1, HYAL3, HYOU1, IBTK, IDH1, IDH2, IFI27, IFI44, IFI44L, IFITM10, IFRD1, IGF1, IGFL3, IGFN1, IGSF9B, IL13RA1, IL15, IL1R1, IL20RB, IL21R, INHBE, INSIG1, IPO13, ISG20, ITGA5, ITPR1, JAG1, JAZF1, JDP2, JKAMP, KANTR, KATNAL1, KBTBD7, KCNH3, KCNMB4, KCNS3, KIAA0319, KIF16B, KIFAP3, KLF17, KLHDC7B, KLHDC8B, KLHL2, KLHL4, KMO, KRT16, LAMA1, LAMB3, LEMD1, LGALS3, LGR4, LIFR, LIN7B, LMLN, LMO1, LMOD1, LPCAT2, LPGAT1, LPIN2, LRIG3, LRP12, LRRC17, LRRC23, LRRIQ1, LTBP1, MAB21L1, MAGI3, MAOB, MAP2K6, MAP7D2, MAPRE3, MARCHF1, MASP1, MATCAP2, MB, MBD4, MCC, ME1, MFAP4, MFRP, MGAT5B, MICALL2, MKNK2, MLLT11, MMP16, MMP2, MORN2, MOSPD2, MPP7, MROH2A, MT1X, MYBL2, MYCL, MYLIP, MYO10, NADK2, NAV1, NEK10, NID2, NLRC5, NPHP4, NQO1, NQO2, NREP, NRIP3, NRP1, NRP2, NUCB2, NUDT4, NUDT4B, NXPE3, OAS1, OSBPL6, P2RX6, P4HA3, PADI3, PAPPA2, PC, PCDH18, PCDH9, PCDHGA1, PCDHGA11, PCDHGC5, PCK2, PCYT1B, PDE4B, PDE4DIP, PDE7A, PDE8B, PDXDC1, PDZD2, PER1, PER3, PGM3, PHGDH, PHTF2, PI15, PID1, PIERCE2, PIGN, PIK3C2B, PIK3CB, PIK3R1, PIK3R3, PIP4P2, PIR, PITPNM2, PKP1, PLCB1, PLCD4, PLCE1, PLEKHH3, PLPP1, PLPP3, PNLIPRP3, PODN, POU2AF3, PPIC, PPM1E, PPM1L, PPP1R3C, PPP1R3F, PPT1, PRDM1, PREPL, PRICKLE2, PSAT1, PSMB9, PTCH2, PTPDC1, PTPN13, PTPN4, PTPRG, PXK, PYGB, RAB37, RAB39B, RAB7B, RADX, RALGPS1, RASD2, RASGRP3, RASSF4, RBBP9, RBM24, RDM1, RELL1, RGS5, RHOB, RIC8B, RND1, RNF128, RNF187, RNF212, ROGDI, RTP3, S100A10, S100PBP, S1PR5, SAMD11, SAXO6, SCARB1, SCIN, SCPEP1, SDC3, SEC24D, SEC61A2, SEL1L3, SEMA3A, SEMA5B, SENP7, SEPTIN3, SEPTIN4, SERPINA5, SERPINE2, SERPINH1, SESTD1, SEZ6, SGCE, SGMS1, SH3KBP1, SHISA9, SIPA1L2, SLC12A8, SLC16A14, SLC1A4, SLC1A5, SLC1A7, SLC22A23, SLC23A2, SLC25A35, SLC27A3, SLC2A1, SLC2A12, SLC30A3, SLC31A1, SLC35D1, SLC39A7, SLC3A2, SLC44A2, SLC48A1, SLC4A4, SLC4A8, SLC6A6, SLC6A9, SLC7A11, SLC7A5, SLC7A8, SLC8A1, SLITRK6, SLPI, SLX4, SMAD9, SMAP2, SMCO4, SMIM43, SMIM5, SMPD3, SNAI1, SNPH, SNX18, SOD3, SORBS1, SOWAHD, SPARC, SPATS2L, SPINK1, SPP1, SPTB, SRGAP1, SSBP2, SSBP3, SSC5D, SSX2IP, ST3GAL1, STAM2, STAT4, STC1, STEAP2, STEAP3, STIM1, STIM2, STK32A, STXBP5, SYCP2, SYNM, SYT1, SYTL3, TAP1, TBC1D8B, TBXAS1, TCN1, TCTN2, TDO2, TDRKH, TEF, TENM3, TENT5C, TERT, TET1, TEX2, TFEB, TGFB3, TGFBI, THBD, THEMIS2, TIGD4, TIMP4, TLCD3B, TLCD4, TLE3, TLR5, TMEFF2, TMEM117, TMEM120A, TMEM229B, TMEM233, TMEM267, TMT1A, TMTC3, TNFRSF10C, TNFRSF1B, TNFSF9, TOX, TPD52L1, TPST1, TPST2, TRIB3, TRIM24, TRIM3, TRIM6, TRIM9, TRPA1, TSC22D3, TSKU, TSPAN1, TSPAN13, TSPAN15, TSTD3P, TUB, TUBB2A, TUBB2B, TYRP1, UAP1L1, UNC5B, USP2, VASN, VEPH1, VLDLR, WDR41, WHRN, WNT9A, XXYLT1, XYLT1, ZBTB7C, ZFP36L2, ZFPM2, ZMYND10, ZNF25, ZNF365, ZNF469, ZNF536, ZNF675, ZNF730

Column: pnas.2208255119.sd03.xlsx-4_downInRas-ENSG00000000971
Genes (1610): AACS, ABAT, ABCA5, ABCB5, ABHD1, ABHD12, ABI1, ABL2, ABLIM1, ACAA2, ACADS, ACE, ACKR2, ACKR3, ACO1, ACOT13, ACSF2, ACTA2, ACTBL2, ADA, ADA2, ADAM21, ADAM29, ADAM9, ADAMTS13, ADAMTS14, ADAMTS15, ADAMTS17, ADAMTS2, ADAMTS20, ADAMTS5, ADAMTS7, ADAMTSL4, ADAMTSL5, ADCY7, ADCY9, ADCYAP1, ADGRD1, ADGRG4, ADGRG6, ADGRL3, ADORA1, AFAP1, AFAP1L2, AFDN, AFF1, AGL, AGMAT, AGPAT4, AHDC1, AHR, AIFM3, AJAP1, AK4, AKAP13, AKAP5, AKAP6, ALDH1A2, ALDH1B1, ALDH1L1, ALDH4A1, ALKAL2, ALOX12B, ALOX5, ALPK2, ALPK3, ALS2, AMOT, AMOTL2, AMPH, ANGPTL7, ANKRD1, ANKRD13A, ANKRD2, ANKRD33B, ANKRD34C, ANKRD6, ANKS1B, ANO4, ANO7, ANTXR1, ANXA3, ANXA4, ANXA8, ANXA8L1, AOPEP, AP1G2, AP1M2, APBA2, APCDD1, APH1B, APLF, APOBEC3C, APOBEC3F, APOBEC3H, APOC1, APOE, AR, ARAP2, ARHGAP1, ARHGAP10, ARHGAP17, ARHGAP21, ARHGAP23, ARHGAP28, ARHGAP4, ARHGAP44, ARHGAP8, ARHGDIG, ARHGEF16, ARHGEF17, ARHGEF26, ARHGEF33, ARHGEF35, ARHGEF37, ARHGEF4, ARHGEF5, ARHGEF9, ARID5B, ARL10, ARL14, ARL5B, ARL9, ARMH1, ARMH4, ARRB1, ARRDC4, ARSD, ARVCF, ARX, ASAP1, ASAP3, ASIC1, ASIC2, ASPNAT, ASTN1, ATL1, ATOSA, ATP10A, ATP10D, ATP1A2, ATP1B1, ATP2B4, ATP6V0A4, ATP7B, ATP8B1, ATP8B4, ATP9A, ATRNL1, ATRX, AUTS2, B3GNT3, B3GNT4, B4GALT4, BACH2, BAIAP2L2, BAMBI, BCAM, BCKDK, BDNF, BEGAIN, BEND5, BHLHE41, BHMT2, BICC1, BIK, BMP1, BMP4, BMPER, BNC1, BNC2, BOK, BRINP1, BRINP2, BRWD3, BSN, BST1, BTG2, C10orf67, C14orf132, C17orf107, C1QL3, C1QTNF6, C1QTNF9B, C1R, C1RL, C1S, C1orf115, C1orf116, C22orf23, C2orf92, C4A, C4B, C4BPB, C5orf46, C6orf132, CA11, CABLES1, CABYR, CACNA1D, CADM1, CADM3, CADM4, CALCOCO1, CALD1, CALHM2, CAMK1D, CAMK2A, CAMSAP3, CAND2, CAP2, CAPG, CARMIL1, CARNS1, CASKIN1, CASP1, CASQ1, CASZ1, CAVIN1, CBLB, CCDC110, CCDC120, CCDC121, CCDC148, CCDC158, CCDC190, CCDC3, CCDC80, CCDC81, CCDC85A, CCDC85C, CCDC88C, CCL2, CCN5, CCNG1, CCNY, CD180, CD200, CD24, CD36, CD37, CDC14B, CDC42BPG, CDC42EP1, CDC42EP5, CDH1, CDH10, CDH11, CDH6, CDH8, CDHR1, CDHR5, CDIP1, CDK18, CDK6, CDKL1, CDKN2A, CDV3, CELF2, CELSR1, CEP68, CERS4, CFAP251, CFAP263, CFAP410, CFAP52, CFD, CFLAR, CHD5, CHIC2, CHRDL1, CHRM3, CHRNA3, CHRNB1, CHRNB4, CHST13, CIB2, CILK1, CILP2, CIMAP3, CITED2, CKMT2, CLCNKB, CLDN11, CLDN3, CLEC11A, CLEC19A, CLIC6, CLIP3, CLSTN2, CLSTN3, CMIP, CNN1, CNN2, CNNM1, CNTN4, CNTN6, COBL, COBLL1, COL11A1, COL12A1, COL4A1, COL4A2, COL4A3, COL4A4, COL5A1, COL5A2, COL6A1, COL6A6, COL8A1, COMMD9, CORO1C, CORO2A, CORO7, CPA4, CPA5, CPLANE1, CPLX1, CPQ, CPXM2, CRACDL, CRADD, CRB2, CRB3, CREB5, CRHBP, CRIM1, CRNN, CRYAB, CRYBG2, CSMD1, CSPG4, CSRP2, CTIF, CTNND1, CTNND2, CTSF, CTSH, CTSO, CTTNBP2NL, CUL4B, CXADR, CXCL14, CXCL16, CYB5R3, CYFIP2, CYP24A1, CYP46A1, CYP7B1, CYRIA, CYTH3, DAAM1, DAAM2, DAB2, DAB2IP, DAGLB, DAPK1, DBNDD1, DCAF12L2, DCAF4, DCAF6, DCDC1, DCDC2, DDAH1, DDHD2, DDR1, DDX41, DDX47, DDX60L, DEAF1, DEGS2, DENND1C, DENND2C, DENND3, DENND6B, DES, DGCR2, DGCR6, DGKA, DGKB, DGKH, DHCR24, DHH, DHX40, DIP2C, DIPK2A, DISC1, DISP2, DLG1, DMD, DMKN, DMRT2, DMTN, DNAAF11, DNAH5, DNAJA4, DNAJB4, DNAJC22, DNMT3A, DOCK2, DOCK5, DOCK6, DOCK8, DOK3, DOK4, DOK7, DPF3, DPP10, DPYSL2, DPYSL4, DRAM1, DRC11, DSC2, DSG2, DSP, DST, DSTYK, DTX4, DUSP1, DUSP16, DUSP3, DUSP8, DVL3, DYNC1I1, DYRK1B, DYRK2, DYSF, EAPP, EBI3, ECHDC3, EDA, EDA2R, EDN1, EDN2, EEF1A2, EFCAB6, EFEMP2, EFNA1, EFNB3, EGFL7, EGFR, EGLN3, EHD2, EHHADH, EI24, EIF2AK3, ELAPOR1, ELAPOR2, ELAVL2, ELAVL3, ELF1, ELF3, ELN, ELOVL7, EMILIN2, ENAH, ENC1, ENKUR, ENPP4, ENPP5, ENTREP1, EPB41, EPB41L2, EPB41L4A, EPCAM, EPDR1, EPHA10, EPHX1, EPHX2, EPOP, EPPK1, EPS8L2, EPSTI1, ERBB2, ERBB4, ERC1, ERICH5, ERLN, ERV3-1, ERVMER34-1, ESRP2, ETNK2, ETV7, EXT1, EZR, F11R, F2RL2, F3, FAAH, FAM107B, FAM110C, FAM124A, FAM131C, FAM162A, FAM169A, FAM171A1, FAM171A2, FAM181B, FAM184B, FAM241B, FAM43B, FAM53C, FANK1, FARP1, FAS, FAT1, FAT4, FAXDC2, FBLIM1, FBLN1, FBLN2, FBXL2, FBXO2, FBXO32, FBXO41, FCGRT, FCHSD1, FCMR, FDXR, FECH, FEM1C, FGD4, FGF11, FGF18, FGF2, FGFBP1, FHIP2A, FHL1, FIBIN, FILIP1L, FKBP1B, FLNC, FLT3, FLT4, FMO4, FMO5, FNBP1L, FNDC1, FNDC10, FNDC11, FOSL2, FOXA1, FOXN3, FOXO3, FOXO4, FOXO6, FOXP2, FRAS1, FRMD4B, FRMPD1, FRMPD4, FRRS1L, FRY, FSCN2, FSTL1, FUCA1, FYCO1, FZD9, GAA, GAB2, GABARAPL1, GABRA5, GABRB3, GABRE, GAL3ST4, GALC, GALK1, GALNT1, GALNT13, GALNT17, GALNT18, GALNT3, GAREM2, GARIN5A, GARNL3, GAS6, GASK1B, GATA5, GBGT1, GBP1, GDPD5, GGA2, GIMD1, GIPR, GJB3, GJC2, GJD3, GLB1L2, GLIPR2, GLIS3, GLP2R, GLS, GNA14, GNAI1, GNAQ, GNG12, GNG4, GNG7, GNGT2, GNPTAB, GOLT1A, GPC1, GPC3, GPC4, GPER1, GPM6A, GPR143, GPR146, GPR155, GPR156, GPR27, GPR37, GPR37L1, GPRASP1, GPRC5A, GPRC5B, GPRIN2, GRAMD4, GREB1L, GRIN2B, GRIP1, GRK3, GSDMB, GSTA1, GSTA2, GSTA4, GSTM3, GSTZ1, GSX2, GTF2I, GUCY2C, GYG2, GYS1, HACD1, HAND2, HBQ1, HCN4, HDAC9, HEG1, HELZ, HENMT1, HEPH, HEYL, HHIPL1, HID1, HOOK1, HPD, HRK, HS3ST5, HS6ST1, HS6ST2, HSD17B2, HSPB3, HSPB8, HYDIN, ICA1, IFIH1, IFITM3, IGDCC4, IGF1R, IGFALS, IGFBP1, IGFBP2, IGFBPL1, IGSF1, IGSF22, IL17RA, IL17RE, IL18, IL21, IL32, IL34, IL7R, ILDR2, INCA1, INF2, ING4, INKA2, INPP5J, INSL3, INSR, IP6K1, IQANK1, IQCJ-SCHIP1, IQCK, IQCN, IRAG1, IRF5, IRF6, ISM2, ISYNA1, ITGA2B, ITGA4, ITGAM, ITGAV, ITGB4, ITGB8, ITIH5, ITM2A, ITSN1, JAG2, JAK1, JAK3, JAM2, JAZF1, JCHAIN, JPH1, JPH2, JUP, KALRN, KANK1, KAZN, KBTBD12, KCNAB3, KCNB1, KCNB2, KCND1, KCND3, KCNE3, KCNH2, KCNIP1, KCNJ12, KCNK6, KCNQ1, KCNS1, KCTD11, KCTD14, KCTD16, KCTD19, KCTD20, KCTD8, KDM1B, KDM5B, KDM6A, KIAA0040, KIAA1217, KIAA1614, KIDINS220, KIF13A, KIF17, KIF1A, KIF26A, KIRREL2, KLC3, KLF13, KLF5, KLF8, KLHDC3, KLHDC7A, KLHL13, KLHL31, KLHL4, KLK11, KMT2C, KREMEN1, KRT13, KRT18, KRT23, KRT33B, KRT35, KRT37, KRT8, KRT80, KRTAP5-2, KSR1, L3MBTL4, LACTB, LAD1, LAMA3, LAMA5, LAMTOR1, LANCL2, LARGE1, LARP4B, LATS2, LAYN, LBH, LDHD, LDLRAD4, LGALS2, LGALS3BP, LGALS9, LGMN, LIAT1, LIMA1, LIMS2, LITAF, LLGL2, LMNTD2, LMOD1, LMTK1, LOC102723996, LOC728392, LOXL2, LPAR4, LRATD2, LRGUK, LRP1B, LRP5, LRRC1, LRRC3, LRRC43, LRRC4B, LRRC56, LRRC7, LRRN1, LRRN2, LRRN4CL, LSR, LSS, LUZP1, LZTS1, LZTS3, MACF1, MACROH2A2, MAF, MAGED4, MAGED4B, MAL2, MAMDC2, MAN1A1, MAOA, MAP1LC3C, MAP3K1, MAP3K7CL, MAP3K8, MAP3K9, MAP6, MAPK11, MAPK8IP2, MAPRE2, MARCHF1, MARCKS, MARCKSL1, MATN2, MBNL2, MCAM, MCF2L, MDM2, ME3, MEF2A, MEGF6, MEIOB, MEIS3, MELTF, MEST, MFAP4, MFAP5, MFRP, MFSD6, MGAT5B, MGMT, MICAL3, MICALL1, MID1, MIEF2, MINDY1, MITF, MKNK1, MLYCD, MMP11, MMP15, MMP2, MMP24, MN1, MOB3B, MORN3, MPI, MPP2, MPZL3, MR1, MRAS, MRPS24, MSI1, MSI2, MSLN, MST1R, MSX2, MT3, MTARC1, MTCL1, MTUS1, MUC1, MX1, MXD4, MXRA7, MYH10, MYH9, MYL12B, MYL9, MYLK, MYLK4, MYO1C, MYO1D, MYO1E, MYO5B, MYORG, MYOZ2, MYRF, MYT1, N4BP2L1, NABP1, NACAD, NADSYN1, NALF2, NANOS1, NAP1L3, NATD1, NCKAP5, NDN, NDRG2, NDRG4, NDST1, NEBL, NEDD9, NEFH, NEIL1, NEO1, NEXMIF, NEXN, NF2, NFASC, NFATC1, NFIB, NFIX, NGF, NHERF1, NHSL3, NIPAL2, NIPSNAP3A, NISCH, NLGN4X, NLRP1, NLRP10, NLRX1, NME5, NMNAT3, NMT2, NNMT, NOTCH2, NOTCH3, NPAS1, NPM2, NPPB, NPR3, NREP, NRG1, NRG3, NRK, NRXN3, NSD1, NT5C1B, NT5DC3, NTN4, NUAK2, NUDT18, NXN, NYAP2, NYNRIN, OAS1, OAS3, OBSCN, OBSL1, OGDHL, OGFRL1, OLFM1, OLFML1, OLFML3, OPTN, OR2W3, OR51E2, ORMDL3, OSBP2, OSBPL1A, OSBPL3, OSR1, OTUD1, OXTR, P2RX7, P2RY11, PABPC4L, PABPC5, PACSIN1, PADI2, PALD1, PALLD, PALM, PALMD, PALS1, PAMR1, PANX2, PARD3B, PARD6G, PARP12, PARP14, PARVA, PATJ, PBLD, PBX1, PCBP4, PCDH18, PCDHA10, PCDHA11, PCDHA12, PCDHAC2, PCDHB2, PCDHB7, PCDHGA10, PCDHGA2, PCDHGA4, PCDHGA5, PCDHGA6, PCDHGA9, PCDHGB1, PCDHGB2, PCDHGB3, PCLO, PCP4, PCSK1N, PCSK5, PCYT1B, PDE10A, PDE1C, PDE4A, PDE5A, PDE6B, PDE9A, PDGFB, PDGFD, PDGFRB, PDGFRL, PDIA2, PDK1, PDK4, PDLIM1, PDPN, PDZD2, PDZD4, PDZD7, PDZK1IP1, PEAK1, PEG10, PENK, PEX11G, PFKFB3, PFKP, PGAP4, PGM1, PGM5, PGRMC2, PHETA2, PHLDB1, PHLDB2, PHLPP1, PHYKPL, PICK1, PIEZO2, PIGS, PIGZ, PIK3AP1, PIK3C2A, PIK3C2B, PIK3IP1, PIK3R1, PIP5K1B, PKP1, PKP2, PKP4, PLA2G4C, PLA2R1, PLB1, PLBD1, PLCB4, PLCD3, PLCE1, PLCH2, PLEKHA4, PLEKHG3, PLEKHG6, PLEKHG7, PLIN2, PLIN4, PLK2, PLOD2, PLPPR3, PLS3, PLSCR4, PLXDC2, PLXNB2, PLXNB3, PLXNC1, PLXND1, PMEL, PML, PNMA2, PNMA6A, PNMA8B, PNRC1, PODXL2, POGK, POLH, POU3F2, PPFIA4, PPFIBP2, PPL, PPM1D, PPM1H, PPME1, PPP1R12B, PPP1R13B, PPP1R3G, PPP1R9A, PPP2R1A, PPP2R2B, PRDX6, PRICKLE1, PRKAA2, PRKAR1B, PRKCA, PRKCB, PRKCZ, PRKX, PRODH, PROS1, PRR36, PRR5, PRR5L, PRRG1, PRSS12, PRSS16, PRSS23, PRSS36, PRSS8, PRUNE2, PSD2, PSG1, PSG2, PSG3, PSG4, PSG5, PSG8, PSG9, PSMD3, PSORS1C1, PTER, PTGDS, PTGER4, PTGFRN, PTK7, PTP4A1, PTP4A3, PTPN3, PTPN6, PTPRB, PTPRD, PTPRH, PTPRM, PTPRQ, PTPRS, PXDN, PXYLP1, PYGL, PYGM, PYROXD1, RAB11FIP1, RAB11FIP4, RAB11FIP5, RAB15, RAB17, RAB20, RAB30, RAB40B, RAB5B, RAB6B, RAC2, RADIL, RAG1, RALGAPA2, RAP1GAP, RAPGEFL1, RARB, RARRES1, RASGEF1A, RASGRP1, RASGRP3, RASL10B, RASSF2, RASSF6, RAX, RBMS2, RBPMS, RBPMS2, RDH10, REC8, RECK, REEP1, RELN, RERGL, RETREG1, RFLNB, RFPL1, RFX7, RGS7, RGS7BP, RHBDF2, RHBDL2, RHOBTB1, RHOBTB3, RHOD, RHOJ, RHOQ, RHOU, RHPN2, RIBC1, RIC1, RIMKLA, RIMS1, RINL, RIOK3, RIPK4, RIPOR2, RIPPLY3, RLN2, RNASEL, RND2, RNF115, RNF13, RNF144B, RNF145, RNF150, RNF175, RNF185, RNF207, RNF38, RNMT, ROPN1L, ROR1, ROR2, RPRM, RRAS2, RTL3, RTL8B, RTL8C, RTN4R, RTP3, RUBCNL, S1PR1, SACK1H, SALL2, SAMD12, SAMD5, SAMD9L, SAMTOR, SARDH, SAV1, SCAMP5, SCARF2, SCEL, SCN4B, SCN9A, SCTR, SCUBE2, SDC2, SEC14L1, SEC14L5, SEC14L6, SELENBP1, SELENOP, SELPLG, SEMA3E, SEMA4A, SEMA4G, SEMA5B, SEMA6C, SEPTIN4, SEPTIN9, SERAC1, SERPINB9, SERPINE3, SERPING1, SESN1, SFMBT2, SFRP4, SGCD, SGSM2, SH3BP4, SH3GL3, SH3RF2, SH3TC1, SH3YL1, SHANK2, SHANK3, SHB, SHC2, SHF, SHFL, SHISA9, SHROOM2, SHROOM3, SHTN1, SIGIRR, SIK2, SIM1, SIM2, SIRPA, SIRT2, SLAMF7, SLC12A7, SLC13A5, SLC16A12, SLC20A2, SLC22A15, SLC22A23, SLC22A5, SLC25A23, SLC25A34, SLC27A2, SLC28A3, SLC29A3, SLC29A4, SLC2A1, SLC2A10, SLC2A6, SLC30A4, SLC37A1, SLC38A5, SLC41A2, SLC43A3, SLC44A2, SLC44A3, SLC44A4, SLC4A3, SLC4A4, SLC4A9, SLC66A3, SLC7A4, SLCO1A2, SLFN12, SLIT3, SLPI, SMIM10L2A, SMIM10L2B, SMO, SMPD3, SMPDL3B, SMYD2, SNAP91, SNN, SNX10, SNX32, SNX33, SOCS2, SORBS2, SORCS3, SORT1, SOX15, SPACA9, SPARC, SPEG, SPINT1, SPIRE2, SPMIP4, SPNS2, SPNS3, SPON1, SPTAN1, SPTB, SPTBN1, SPTBN2, SPTLC2, SRCIN1, SRSF12, SSH1, SSH3, SSTR1, ST6GAL2, STAP2, STARD13, STAU2, STK11IP, STK32B, STK38, STOM, STON2, STOX2, STS, STX11, STX3, STXBP6, SULF1, SULF2, SULT1A1, SULT1A2, SULT4A1, SUSD3, SUSD5, SVIL, SYNC, SYNGR1, SYNPO, SYT1, SYT10, SYT16, SYT17, SYTL2, TACC1, TAGLN, TBC1D10C, TBC1D2, TBC1D2B, TBC1D9B, TBCK, TC2N, TCAF2, TCEA3, TCF7L1, TEAD2, TENM2, TENM3, TENT5B, TES, TESC, TET2, TFR2, TGFB1I1, TGFB2, TGFBI, TGM1, THNSL2, THSD1, THY1, TIAM2, TIMP2, TIMP3, TINAGL1, TJP1, TLCD3A, TLE4, TLL1, TLR1, TLR2, TLR3, TLR4, TMEM102, TMEM121B, TMEM125, TMEM131L, TMEM139, TMEM151A, TMEM178B, TMEM184A, TMEM217, TMEM252, TMEM37, TMEM40, TMEM45A, TMEM47, TMEM63C, TMEM98, TNFAIP1, TNFRSF11B, TNFRSF9, TNK1, TNS3, TNXB, TOX, TP53, TP53I11, TP53INP1, TP63, TPD52L1, TPH2, TPM1, TPPP, TPRN, TRAF4, TRAM1, TRAM2, TRANK1, TRAPPC6A, TRHDE, TRIM22, TRIM29, TRIM46, TRIM47, TRIM58, TRIO, TRNP1, TRO, TRPC4, TSC22D2, TSPAN18, TSPAN2, TSPAN9, TSPYL4, TSPYL5, TTC28, TTC9, TTYH2, TUBA1A, TUBB2A, TUBB2B, TUBB4A, TUFT1, TUSC1, UBE2H, UCP2, UGCG, UNC13D, UNC5B, UNC80, UPB1, UPK3B, USP18, USP2, USP30, USP44, UTS2B, VAMP5, VANGL2, VAV1, VGLL2, VGLL3, VSIG1, VSIR, VSTM2L, VSTM5, VWA5A, VWCE, VWDE, VWF, WDR37, WIPF2, WNK2, WNT2B, WNT4, WNT5B, WSCD1, WWC1, WWC2, XIRP1, XPR1, YEATS2, YPEL2, ZBED11, ZBED3, ZBTB18, ZC3H7A, ZC4H2, ZDHHC15, ZDHHC7, ZER1, ZFHX2, ZFHX4, ZFP2, ZFP92, ZFYVE1, ZNF106, ZNF135, ZNF154, ZNF160, ZNF219, ZNF257, ZNF334, ZNF33A, ZNF362, ZNF37A, ZNF391, ZNF395, ZNF396, ZNF415, ZNF425, ZNF429, ZNF431, ZNF433, ZNF436, ZNF439, ZNF467, ZNF470, ZNF480, ZNF493, ZNF502, ZNF568, ZNF572, ZNF578, ZNF596, ZNF608, ZNF610, ZNF626, ZNF630, ZNF665, ZNF675, ZNF681, ZNF69, ZNF708, ZNF711, ZNF730, ZNF737, ZNF774, ZNF793, ZNF829, ZNF843, ZNF844, ZNF853, ZNF875, ZNF91, ZP3, ZPLD1, ZSCAN31, ZYG11A
